Paper: PMC8706866
Gene lists read by software from the paper's tables and supplementary files (Rummagene). Names were converted to human gene symbols, whatever the organism studied; row order is not kept.

Column: ijms-22-13348.nxml--Receptor
Caption: inhibitory receptor/CD158d), CD8 and in recent years also CD160 described as the HLA-G receptor (**Table 2**)  Receptor characteristics for HLA-G antigens considering the expression on selected cells of the immune system and their interactions based on [2,39,40]CD4+ T CellLILRB1LILRB2KIR2DL4CD8BCD160
Genes (5): CD160, CD8A, KIR2DL4, LILRB1, LILRB2
